Paper: PMC3218824
Gene lists read by software from the paper's tables and supplementary files (Rummagene). Names were converted to human gene symbols, whatever the organism studied; row order is not kept.

Column: gb-2011-12-7-r62-S4.XLS-Formatted-Otago-human-69-imprin-Imprinted_genes
Caption: from the literature [37,38] that we expect to show allele-specific expression (see Additional file **4**)  Additional file 4Supplementary Table S4. List of 75 imprinted genes from the literature  Click here for file
Genes (52): ATP10A, BLCAP, CALCR, CDKN1C, COPG2, CPA4, DIRAS3, DLGAP2, DLK1, DLX5, GNAS, GRB10, IGF2, IGF2R, INPP5F, INS, KCNK9, KCNQ1, KLF14, L3MBTL1, LRRTM1, MAGEL2, MCTS2, MEST, MKRN3, NAP1L5, NDN, NLRP2, NNAT, NPAP1, OSBPL5, PEG10, PEG3, PHLDA2, PLAGL1, PPP1R9A, PRIM2, RB1, SGCE, SLC22A2, SLC22A3, SLC67A1, SMPD1, SNURF, TFPI2, TP73, UBE3A, WIF1, WT1, ZNF215, ZNF331, ZNF597

Column: gb-2011-12-7-r62-S3.XLS-1020-allele-specific-expression-alias
Caption: to major and minor alleles. In our dataset, we found 7,109 exonic SNPs covering **3**  Additional file 3Supplementary Table S3. List of the 1,020 genes that are predicted to have allele-specific expression  Click here for file
Genes (985): ABCB10, ABCC1, ABCC8, ABL1, ABRACL, ACAD9, ACAT2, ACER3, ACSF3, ACTR3B, ADA2, ADAM10, ADAM33, ADAMTS16, ADAMTS19, ADAMTS3, ADAMTS8, ADARB2, ADCY2, ADGRA3, ADGRL3, ADGRV1, ADK, ADNP, ADNP2, ADORA2B, ADRA1B, AFDN, AFF4, AGAP1, AHI1, AIF1L, AIG1, AIMP2, AK2, AK7, AKAP10, AKAP13, AKIRIN1, ALG11, ALKBH3, ALPK1, ANKH, ANKRD11, ANKRD30BL, ANKRD36, ANO4, ANXA11, AP2A2, AP3B1, APBA2, APBB2, APIP, APP, ARHGAP26, ARHGEF10, ARL15, ARMC2, ARMH4, ARSB, ASAP1, ASIC2, ASNS, ASPM, ASTN2, ASXL2, ATG101, ATG16L1, ATP8A1, ATP8A2, ATP9B, ATPAF1, ATR, ATRNL1, ATXN2, AVL9, B4GALNT3, BABAM2, BARD1, BBX, BCAT1, BCL10, BCL11A, BCLAF1, BCLAF3, BHLHE40, BICD1, BLM, BLTP1, BMAL2, BMS1, BNC2, BOD1, BRMS1, BTAF1, BTBD1, BTN3A1, C11orf58, C17orf58, C9orf72, CAB39, CABIN1, CABP1, CACNA2D1, CACNB2, CADM2, CADPS, CALN1, CAMKMT, CAP1, CAPRIN2, CARD11, CARMIL1, CARS2, CATSPERB, CATSPERE, CBX3, CCAR1, CCDC117, CCDC14, CCDC150, CCDC25, CCDC66, CCDC85A, CCDC88A, CCDC88C, CCDC93, CCSAP, CDC25A, CDC25C, CDC42BPB, CDC7, CDCA2, CDH11, CDH13, CDH3, CDK11B, CDK12, CDK13, CDK14, CDK8, CDKAL1, CDON, CDS1, CELF4, CENPM, CEP112, CEP120, CEP83, CEP85L, CEP97, CERS5, CERS6, CFAP20DC, CFAP263, CGNL1, CHCHD3, CHD2, CHD6, CHD9, CHEK1, CHMP2B, CHST10, CHST9, CHSY1, CLASP1, CLIP1, CLN5, CLPTM1L, CLYBL, CMC1, CNOT6, CNPY3, CNTLN, CNTN1, CNTNAP2, COA1, COL21A1, COL27A1, COMMD10, COPS7B, COQ2, CORO2A, COTL1, CPE, CPS1, CPVL, CRADD, CRIM1, CRMP1, CROCC, CSRNP3, CTBP2, CTNNA2, CTNNA3, CTNNB1, CTNND2, CUL1, CUL3, CWF19L2, DAB1, DAB2IP, DAZL, DBI, DCAF12, DCLK1, DCP1B, DCUN1D4, DDIAS, DDX11, DDX21, DELE1, DENND11, DGKB, DGKD, DGKH, DHTKD1, DHX15, DHX8, DIP2B, DLG2, DLGAP1, DNAH11, DNAH14, DNAJB11, DNAJB6, DNAJC10, DNAJC15, DNMT1, DNMT3B, DOP1B, DPP10, DPP6, DPPA4, DPYSL3, DRC4, DSP, DUSP22, DYNC2I1, DYRK1A, E2F7, EARS2, ECHDC1, EDIL3, EEF1A1, EEFSEC, EFR3A, EFR3B, EIF3B, EIF3H, EIF4EBP2, EIF4G1, EIF4G2, ELAPOR2, ELF1, ELP5, EML4, ENAH, ENO1, ENPP1, ENPP4, ENSA, ENTR1, EP400, EPB41L2, EPHB1, ERBB3, ERBB4, ERC2, ERCC3, ERI3, ERICH1, ERO1A, ESRP1, ESYT2, ETHE1, EVI5, EXOC4, EXPH5, FAF1, FAM124A, FANCM, FAT1, FBLN1, FBXL3, FBXL7, FBXO25, FER, FERMT2, FGD4, FGF12, FHDC1, FHIP1A, FKTN, FLT1, FLVCR1, FMN2, FN1, FOCAD, FOXN3, FOXO1, FOXP1, FRAS1, FRG1, FRMD4A, FRY, FSTL1, FTO, FUT9, FXN, G3BP1, GALNT1, GALNT12, GALNT13, GALNT17, GALNT3, GALNT8, GCFC2, GCH1, GDAP1, GEN1, GFM1, GGNBP2, GLB1, GLI2, GLO1, GLRB, GLRX, GNA12, GNB3, GOLGA5, GOSR1, GPAM, GPAT4, GPC6, GPHN, GPR176, GRAMD1B, GRB10, GRHL2, GRIA4, GRID2, GRIK4, GRIP1, GRM8, GSK3B, GTF3C3, GTPBP1, GTPBP4, HAUS2, HAX1, HBS1L, HDGF, HDGFL3, HEATR1, HELLS, HFM1, HIBADH, HIF3A, HIP1, HIVEP1, HLA-A, HLA-B, HLA-C, HLCS, HM13, HOMER1, HOMEZ, HS3ST3A1, HS3ST4, HS6ST3, HSD17B12, HSP90AB1, HSPA9, HSPH1, HYCC1, HYDIN, HYOU1, IBTK, ICE2, IFT27, IFT43, IGF1R, IGF2R, IL40, IMPA2, INSR, INTS14, INTS4, INTS7, IPO11, IPO8, IQCB1, ITGB5, ITPA, ITSN1, JAKMIP2, JAM3, JDP2, JPT1, KANK1, KANSL1, KATNAL2, KATNIP, KCND2, KCNH8, KCNMA1, KCNMB4, KCNQ1, KCNQ5, KCNT2, KCTD3, KDM3B, KHDRBS2, KHNYN, KIAA1958, KIF11, KIF13A, KIF16B, KIF1A, KIF20B, KIF21A, KLF12, KLRG2, KMT2C, KMT5A, KNL1, KRAS, KYAT3, L2HGDH, L3MBTL1, LAMA2, LAMC2, LAPTM4B, LARGE1, LDAH, LDLRAD3, LEPROT, LGALS8, LGR4, LHFPL2, LHFPL3, LHFPL4, LIMK2, LIN7C, LINGO1, LMLN, LMNB1, LMO2, LPCAT1, LPP, LRP2, LRPPRC, LRRC2, LRRC28, LRRN1, LRRTM4, LSM4, LSMEM1, LUZP2, LY75, LYPD6, LYPLAL1, MACC1, MAF1, MAGI1, MAGI2, MAK, MAML2, MAP2K3, MAP9, MAPKAPK3, MARCHF1, MAST4, MCFD2, MCPH1, MCUB, MDM2, MED1, MED13L, METTL13, METTL8, MFAP3, MGAT4C, MICOS10, MKI67, MKLN1, MKRN2, MMP16, MMS19, MMS22L, MNAT1, MPZL1, MREG, MRPL10, MRPL14, MRPL19, MRPS7, MSH6, MTA1, MTAP, MTF2, MTHFD1L, MTHFSD, MTMR12, MTREX, MYH9, MYO1B, MYO1D, MYO6, MYO9A, MYRIP, MYSM1, NACA, NALF1, NAMPT, NANOG, NAPG, NATD1, NAV2, NAXD, NBEA, NBPF10, NBR1, NCAPD2, NCBP2, NDFIP2, NDUFA10, NDUFA6, NDUFA9, NDUFAF4, NDUFB4, NDUFB7, NEDD4L, NEGR1, NELL2, NEO1, NET1, NETO1, NIN, NINL, NKAIN3, NLGN1, NLN, NLRC4, NOMO1, NOS1AP, NPM1, NRDC, NRG3, NRIP3, NRXN1, NRXN3, NSD1, NSF, NSL1, NSMAF, NSRP1, NSUN2, NSUN6, NSUN7, NT5C3B, NTM, NUBPL, NUDT1, NUDT12, NUP133, NUP205, NYNRIN, OBSL1, OMA1, ONECUT2, OPCML, OSBPL10, OSBPL1A, OTUD7A, OXR1, PACRGL, PAK1, PANX1, PAPOLA, PARD3, PARD3B, PARP1, PARP4, PAXBP1, PBX1, PCCA, PCMTD1, PCNP, PCNT, PCNX1, PCNX2, PCSK5, PCYOX1, PDE3A, PDE4DIP, PDLIM1, PDPR, PDZD2, PDZD4, PDZRN3, PFKP, PHACTR1, PHACTR2, PHACTR4, PHC3, PHF14, PHF21B, PID1, PIK3C3, PIP4K2A, PKIB, PKN2, PLA2R1, PLAAT1, PLCB1, PLCG1, PLCH1, PLEKHA6, PLXNC1, PMF1, PNMA8B, PNPLA3, POC1B, PODXL, POLD3, POLL, POLR1B, POLR1D, POLR1E, POLR2B, POT1, PPFIA1, PPIF, PPM1L, PPP2R2B, PPP2R5E, PPP4R2, PPP4R3A, PRELID1, PREX2, PRIM2, PRKCQ, PRKD1, PRKG1, PRKN, PROM1, PRPF38A, PRR4, PRRC2C, PRSS12, PSMG2, PTBP3, PTCD3, PTK2, PTPN14, PTPN6, PTPRD, PTPRG, PTPRK, PUM1, PUM3, PYGB, QRSL1, R3HCC1, RAB11FIP5, RAB20, RAB31, RAB6A, RABGAP1L, RAC1, RAD51B, RAD54B, RAI14, RANBP17, RAPGEF5, RAPGEF6, RASGRF2, RBBP8, RBFOX1, RBMS2, RBMS3, RBMX, RBPJ, RBPMS, RBSN, RCC2, RCOR1, RDX, REPS1, RERE, RESF1, RGMB, RGS7, RHOG, RIMKLA, RIMS2, RLIG1, RMDN3, RNF121, RNF150, RNF175, RNF26, RNF38, RNF41, ROR1, RORA, RPA1, RPH3AL, RPRD1A, RPRD2, RPS12, RPS14, RPS20, RPS21, RPS29, RPS6KL1, RSPO4, RYR2, SAFB, SALL2, SALL4, SAMD1, SAMD12, SAR1A, SASS6, SATB2, SBF2, SCAMP1, SCFD1, SDK1, SEC13, SEC14L1, SEC22B, SEC24D, SEC61A1, SEMA3A, SEMA3E, SEMA5A, SEMA6A, SEPHS1, SEPTIN7, SERGEF, SETD3, SF3A3, SF3B1, SFMBT2, SGF29, SH3D19, SH3PXD2A, SH3RF1, SHANK2, SHISA9, SIPA1L2, SKP1, SLC13A3, SLC1A1, SLC1A5, SLC22A23, SLC25A21, SLC2A1, SLC2A13, SLC35A1, SLC35B4, SLC35H1, SLC38A2, SLC39A10, SLC39A14, SLC4A7, SLC9A8, SLC9D1, SLCO1A2, SLK, SLX4IP, SMARCA2, SMARCAD1, SMARCB1, SMG1, SMPDL3B, SMURF1, SMYD3, SND1, SNTG2, SNX27, SNX6, SOS1, SPATA13, SPDL1, SPECC1, SPECC1L, SPINK5, SPTBN1, SRD5A1, SREBF2, SRP9, SRPK1, SRSF8, SSBP2, SSX2IP, ST6GALNAC3, ST6GALNAC5, STARD3NL, STK17B, STK32A, STOML2, STX16, STXBP5L, STXBP6, SUCLG2, SUGCT, SULF1, SUMO3, SUZ12, SVIL, SYMPK, SYN3, SYNDIG1, SYNE2, SYNJ2, SYS1, SYT1, SYT15, SYT6, TACC2, TACC3, TADA2A, TAF4B, TAMM41, TAPT1, TBC1D1, TBC1D4, TBC1D8B, TBL1XR1, TBL2, TCERG1L, TCF19, TCF4, TCF7L2, TDRP, TENM4, TENT4A, THNSL2, THSD7B, TIAM1, TIMM17A, TJP2, TMCC1, TMED2, TMEM106C, TMEM132A, TMEM132B, TMEM132D, TMEM135, TMEM218, TMEM245, TMEM51, TMOD2, TMPRSS2, TMTC1, TMTC2, TMTC4, TNC, TNFRSF10D, TNK2, TNPO2, TOM1L1, TOMM34, TOP3A, TOP6BL, TPM1, TPP2, TRAF2, TRAK1, TRAPPC13, TRAPPC9, TRDN, TRIM6, TRIO, TRNT1, TRPC4, TRPM3, TSBP1, TSPAN2, TSPOAP1, TTBK2, TUBB6, TULP3, TVP23B, TXNIP, TYRO3, UBA52, UBA6, UBAP2, UBASH3B, UBE2E2, UBE2G1, UBE2H, UBE2R2, UBE2Z, UBE3A, UBR4, UBR5, UFD1, UGDH, UGGT2, UGP2, ULK4, UNC45B, UNC5C, UNC5D, UQCC1, URI1, USP37, USP44, USP47, USP7, USP9Y, UTP23, UTRN, UTY, VAPA, VASH2, VAV3, VENTX, VPS45, VPS53, VWA8, VWDE, WAPL, WDPCP, WDR1, WDR33, WDR41, WDR43, WDR53, WHRN, WSCD1, WWC2, WWOX, XKR6, XPNPEP1, XRCC2, XRN1, XYLT2, YTHDC2, ZBTB4, ZBTB44, ZC2HC1A, ZCRB1, ZDBF2, ZDHHC20, ZFAND3, ZFAND5, ZHX2, ZKSCAN7, ZMAT4, ZMYM4, ZNF160, ZNF195, ZNF215, ZNF229, ZNF239, ZNF30, ZNF35, ZNF418, ZNF462, ZNF519, ZNF525, ZNF577, ZNF595, ZNF606, ZNF626, ZNF638, ZNF646, ZNF717, ZNF738, ZNF761, ZNF79, ZNF792, ZNF805, ZNF813, ZNF814, ZSWIM4, ZZEF1
